Paper: PMC10105779
Gene lists read by software from the paper's tables and supplementary files (Rummagene). Names were converted to human gene symbols, whatever the organism studied; row order is not kept.

Column: 41523_2023_531_MOESM2_ESM.xlsx-Table_S3-Unnamed_1
Caption: except a higher proportion of architectural distortion within highly suspicious calcifications group (Supplementary Table **1**)  Supplementary Tables
Genes (327): ACKR3, ADAMDEC1, AIM2, ARG1, B2M, BCL2A1, BIRC3, BLK, BTLA, BTN1A1, BTN2A2, BTN3A1, BTN3A3, BTNL2, BTNL8, CCL1, CCL11, CCL13, CCL14, CCL16, CCL17, CCL18, CCL19, CCL2, CCL20, CCL21, CCL22, CCL25, CCL26, CCL28, CCL3, CCL4, CCL5, CCL7, CCL8, CCR1, CCR10, CCR2, CCR3, CCR4, CCR5, CCR6, CCR7, CCR8, CCR9, CD19, CD2, CD209, CD226, CD27, CD274, CD276, CD28, CD38, CD3D, CD3E, CD3G, CD48, CD58, CD6, CD69, CD70, CD74, CD79A, CD80, CD86, CD8A, CD8B, CGAS, CIITA, CLEC10A, CLEC4E, CLEC6A, CLEC7A, CLIC5, CMKLR1, CPA3, CRTAM, CSF1, CSF2, CSF2RA, CSF2RB, CSF3, CTLA4, CTSC, CTSS, CX3CL1, CX3CR1, CXCL10, CXCL11, CXCL12, CXCL13, CXCL14, CXCL16, CXCL2, CXCL6, CXCL8, CXCL9, CXCR1, CXCR2, CXCR3, CXCR4, CXCR6, CYBB, CYTIP, DDX60, EGF, EGFR, EPOR, FAS, FASLG, FCN1, FCRL2, FYB1, GBP1, GNLY, GPR171, GPR18, GZMB, GZMH, GZMK, HAVCR1, HAVCR2, HDC, HERC5, HERC6, HFE, HLA-A, HLA-B, HLA-C, HLA-DMA, HLA-DOA, HLA-DOB, HLA-DPA1, HLA-DPB1, HLA-DQA1, HLA-DQA2, HLA-DQB1, HLA-DQB2, HLA-DRA, HLA-DRB1, HLA-DRB3, HLA-DRB4, HLA-DRB5, HLA-E, HLA-F, HLA-G, HSD11B1, ICOS, ICOSLG, IDO1, IFI27, IFI44, IFI44L, IFI6, IFIH1, IFIT1, IFIT2, IFIT3, IFNA1, IFNA5, IFNA8, IFNAR2, IFNB1, IFNE, IFNG, IFNGR2, IFNL1, IFNL2, IFNL3, IGSF6, IL10, IL10RA, IL10RB, IL11, IL11RA, IL12A, IL12B, IL12RB1, IL12RB2, IL15, IL16, IL17B, IL17D, IL17RD, IL18, IL1A, IL1B, IL1R1, IL1R2, IL20RA, IL20RB, IL21, IL21R, IL22, IL23A, IL24, IL26, IL27, IL27RA, IL2RA, IL2RB, IL2RG, IL31RA, IL32, IL33, IL34, IL3RA, IL4R, IL5, IL6, IL6R, IL7R, IL9R, IRF1, IRF3, ISG15, ISG20, ITK, LAG3, LAIR1, LAMP3, LCK, LILRB2, LTA, LYN, MAVS, MS4A1, MS4A2, MX1, MYD88, NKG7, NLRP12, NLRP3, NLRP6, NPL, OAS1, OAS2, OAS3, OASL, PDCD1, PDCD1LG2, PDGFA, PDGFC, PDGFD, PDGFRA, PDGFRB, PF4, PIM2, PLA2G7, PLAC8, PNOC, POU2AF1, PPBP, PRF1, PSMB10, PSMB9, PTPN7, PYCARD, RIGI, RSAD2, RTP4, RUNX3, SAMD9, SAMSN1, SEL1L3, SELL, SH2D1A, SLAMF1, SLAMF7, SLAMF8, SP140, SPIB, STAT1, STING1, TAP1, TAP2, TCL1A, TFEC, TGFB3, TGFBR1, TGFBR2, TGFBR3, TICAM1, TIGIT, TLR1, TLR10, TLR2, TLR3, TLR4, TLR5, TLR6, TLR7, TLR8, TLR9, TMIGD2, TNF, TNFRSF13B, TNFRSF13C, TNFRSF14, TNFRSF17, TNFRSF18, TNFRSF4, TNFRSF8, TNFRSF9, TNFSF13, TNFSF13B, TNFSF15, TNFSF18, TNFSF4, TNFSF8, TNFSF9, TPO, TPSAB1, TPSB2, TRAT1, UBD, VEGFA, VEGFB, VEGFC, VNN2, VTCN1, WARS1, XCL1, XCL2, ZAP70, ZBED2

Column: 41523_2023_531_MOESM2_ESM.xlsx-Table_S4-Supplementary_Table_4_Metabolism-related_signatures
Caption: except a higher proportion of architectural distortion within highly suspicious calcifications group (Supplementary Table **1**)  Supplementary Tables
Genes (1654): A3GALT2, A4GALT, AACS, AADAT, AANAT, AASDHPPT, AASS, ABAT, ABHD17A, ABHD17B, ABHD17C, ABO, ACAA1, ACAA2, ACACA, ACACB, ACAD8, ACADL, ACADM, ACADS, ACADSB, ACADVL, ACAT1, ACAT2, ACER1, ACER2, ACER3, ACHE, ACLY, ACMSD, ACO1, ACO2, ACOT1, ACOT12, ACOT2, ACOT4, ACOT7, ACOT8, ACOX1, ACOX2, ACOX3, ACP1, ACP2, ACP5, ACSBG1, ACSBG2, ACSF3, ACSL1, ACSL3, ACSL4, ACSL5, ACSL6, ACSM1, ACSM2A, ACSM2B, ACSM3, ACSM4, ACSM5, ACSM6, ACSS1, ACSS2, ACSS3, ACY1, ACYP1, ACYP2, ADA, ADA2, ADCY1, ADCY10, ADCY2, ADCY3, ADCY4, ADCY5, ADCY6, ADCY7, ADCY8, ADCY9, ADH1A, ADH1B, ADH1C, ADH4, ADH5, ADH6, ADH7, ADI1, ADK, ADO, ADPGK, ADPRM, ADSL, ADSS1, ADSS2, AFMID, AGA, AGK, AGL, AGMAT, AGPAT1, AGPAT2, AGPAT3, AGPAT4, AGPAT5, AGPS, AGXT, AGXT2, AHCY, AHCYL1, AHCYL2, AK1, AK2, AK3, AK5, AK6, AK7, AK8, AK9, AKR1A1, AKR1B1, AKR1B10, AKR1C1, AKR1C2, AKR1C3, AKR1C4, AKR1D1, AKR7A2, AKR7A3, ALAD, ALAS1, ALAS2, ALDH18A1, ALDH1A1, ALDH1A2, ALDH1A3, ALDH1B1, ALDH1L1, ALDH1L2, ALDH2, ALDH3A1, ALDH3A2, ALDH3B1, ALDH3B2, ALDH4A1, ALDH5A1, ALDH6A1, ALDH7A1, ALDH9A1, ALDOA, ALDOB, ALDOC, ALG1, ALG10, ALG10B, ALG11, ALG12, ALG13, ALG14, ALG2, ALG3, ALG5, ALG6, ALG8, ALG9, ALLC, ALOX12, ALOX12B, ALOX15, ALOX15B, ALOX5, ALPG, ALPI, ALPL, ALPP, AMACR, AMD1, AMDHD1, AMDHD2, AMPD1, AMPD2, AMPD3, AMT, AMY1A, AMY1B, AMY1C, AMY2A, AMY2B, ANPEP, AOC1, AOC2, AOC3, AOX1, APIP, APRT, ARG1, ARG2, ARSA, ARSB, ASAH1, ASAH2, ASH1L, ASL, ASMT, ASNS, ASPA, ASPDH, ASPNAT, ASS1, ATIC, ATP12A, ATP4A, ATP4B, ATP5F1A, ATP5F1B, ATP5F1C, ATP5F1D, ATP5F1E, ATP5MC1, ATP5MC2, ATP5MC3, ATP5ME, ATP5MF, ATP5MG, ATP5PB, ATP5PD, ATP5PF, ATP5PO, ATP6AP1, ATP6V0A1, ATP6V0A2, ATP6V0A4, ATP6V0B, ATP6V0C, ATP6V0D1, ATP6V0D2, ATP6V0E1, ATP6V0E2, ATP6V1A, ATP6V1B1, ATP6V1B2, ATP6V1C1, ATP6V1C2, ATP6V1D, ATP6V1E1, ATP6V1E2, ATP6V1F, ATP6V1G1, ATP6V1G2, ATP6V1G3, ATP6V1H, AUH, AWAT2, AZIN2, B3GALNT1, B3GALNT2, B3GALT1, B3GALT2, B3GALT4, B3GALT5, B3GALT6, B3GAT1, B3GAT2, B3GAT3, B3GLCT, B3GNT3, B3GNT4, B3GNT5, B3GNT6, B3GNT7, B4GALNT1, B4GALT1, B4GALT2, B4GALT3, B4GALT4, B4GALT5, B4GALT6, B4GALT7, B4GAT1, BAAT, BBOX1, BCAT1, BCAT2, BCKDHA, BCKDHB, BCO1, BDH1, BDH2, BHMT, BHMT2, BLVRA, BLVRB, BPGM, BPNT1, BPNT2, BST1, BTD, C1GALT1, C1GALT1C1, CA1, CA12, CA13, CA14, CA2, CA3, CA4, CA5A, CA5B, CA6, CA7, CA8, CA9, CAD, CAMKMT, CANT1, CARNMT1, CARNS1, CAT, CBR1, CBR3, CBS, CD38, CDA, CDIPT, CDO1, CDS1, CDS2, CEL, CEPT1, CERK, CERS1, CERS2, CERS3, CERS4, CERS5, CERS6, CES1, CES2, CH25H, CHAC1, CHAC2, CHAT, CHDH, CHIA, CHIT1, CHKA, CHKB, CHPF, CHPF2, CHPT1, CHST1, CHST10, CHST11, CHST12, CHST13, CHST14, CHST15, CHST2, CHST3, CHST4, CHST6, CHST7, CHSY1, CHSY3, CKB, CKM, CKMT1A, CKMT1B, CKMT2, CMAS, CMPK1, CMPK2, CNDP1, CNDP2, COASY, COLGALT1, COLGALT2, COMT, COQ2, COQ3, COQ5, COQ6, COQ7, COX10, COX11, COX15, COX17, COX4I1, COX4I2, COX5A, COX5B, COX6A1, COX6A2, COX6B1, COX6B2, COX6C, COX7A1, COX7A2, COX7A2L, COX7B, COX7B2, COX7C, COX8A, COX8C, COXFA4, COXFA4L2, CP, CPOX, CPS1, CPT1A, CPT1B, CPT1C, CPT2, CRLS1, CRPPA, CRYL1, CS, CSAD, CSGALNACT1, CSGALNACT2, CTH, CTPS1, CTPS2, CYB5R1, CYB5R2, CYB5R3, CYB5R4, CYB5R5, CYC1, CYP11A1, CYP11B1, CYP11B2, CYP17A1, CYP19A1, CYP1A1, CYP1A2, CYP1B1, CYP21A2, CYP24A1, CYP26A1, CYP26B1, CYP26C1, CYP27A1, CYP27B1, CYP27C1, CYP2A13, CYP2A6, CYP2B6, CYP2C18, CYP2C19, CYP2C8, CYP2C9, CYP2D6, CYP2D7, CYP2E1, CYP2F1, CYP2J2, CYP2R1, CYP2S1, CYP2U1, CYP39A1, CYP3A4, CYP3A5, CYP3A7, CYP46A1, CYP4A11, CYP4A22, CYP4F2, CYP4F3, CYP4F8, CYP51A1, CYP7A1, CYP7B1, CYP8B1, DAD1, DAO, DBH, DBT, DCK, DCT, DCTD, DCTPP1, DCXR, DDC, DDO, DDOST, DEGS1, DEGS2, DERA, DGAT1, DGAT2, DGKA, DGKB, DGKD, DGKE, DGKG, DGKH, DGKI, DGKK, DGKQ, DGKZ, DGLUCY, DGUOK, DHCR24, DHCR7, DHDDS, DHDH, DHFR, DHFR2, DHODH, DHRS3, DHRS4, DHRS4L2, DHRS9, DLAT, DLD, DLST, DMGDH, DNMT1, DNMT3A, DNMT3B, DOLK, DOLPP1, DOT1L, DPAGT1, DPM1, DPM2, DPM3, DPYD, DPYS, DSE, DTYMK, DUT, EARS2, EBP, ECHDC1, ECHS1, ECI1, ECI2, EHHADH, EHMT1, EHMT2, ELOVL1, ELOVL2, ELOVL3, ELOVL4, ELOVL5, ELOVL6, ELOVL7, ENGASE, ENO1, ENO2, ENO3, ENOPH1, ENOSF1, ENPP1, ENPP2, ENPP3, ENPP4, ENPP6, ENPP7, ENTPD1, ENTPD2, ENTPD3, ENTPD4, ENTPD5, ENTPD6, ENTPD8, EOGT, EPHX1, EPHX2, EPRS1, ETHE1, ETNK1, ETNK2, ETNPPL, EXT1, EXT2, EXTL1, EXTL2, EXTL3, EZH1, EZH2, FADS1, FADS2, FAH, FAHD1, FASN, FBP1, FBP2, FCSK, FDFT1, FDPS, FECH, FH, FHIT, FIG4, FKRP, FKTN, FLAD1, FMO1, FMO2, FMO3, FMO4, FMO5, FNTA, FNTB, FOLH1, FPGS, FPGT, FTCD, FUCA1, FUCA2, FUT1, FUT2, FUT3, FUT4, FUT5, FUT6, FUT7, FUT8, FUT9, FXN, G6PC1, G6PC2, G6PC3, G6PD, GAA, GAD1, GAD2, GADL1, GAL3ST1, GALC, GALE, GALK1, GALM, GALNS, GALNT1, GALNT10, GALNT11, GALNT12, GALNT13, GALNT14, GALNT15, GALNT17, GALNT18, GALNT2, GALNT3, GALNT4, GALNT5, GALNT6, GALNT7, GALNT8, GALNT9, GALNTL5, GALNTL6, GALT, GAMT, GANAB, GANC, GAPDH, GAPDHS, GART, GATM, GBA1, GBA2, GBA3, GBE1, GBGT1, GCAT, GCDH, GCH1, GCK, GCLC, GCLM, GCNT1, GCNT2, GCNT3, GCNT4, GCSH, GDA, GDPD1, GDPD3, GFPT1, GFPT2, GFUS, GGCT, GGCX, GGH, GGPS1, GGT1, GGT5, GGT6, GGT7, GK, GK2, GLA, GLB1, GLCE, GLDC, GLO1, GLS, GLS2, GLUD1, GLUD2, GLUL, GLYAT, GLYCTK, GMDS, GMPPA, GMPPB, GMPR, GMPR2, GMPS, GNE, GNMT, GNPAT, GNPDA1, GNPDA2, GNPNAT1, GNS, GOT1, GOT2, GPAA1, GPAM, GPAT2, GPAT3, GPAT4, GPCPD1, GPD1, GPD1L, GPD2, GPHN, GPI, GPLD1, GPT, GPT2, GPX1, GPX2, GPX3, GPX4, GPX5, GPX6, GPX7, GPX8, GRHPR, GSR, GSS, GSTA1, GSTA2, GSTA3, GSTA4, GSTA5, GSTK1, GSTM1, GSTM2, GSTM3, GSTM4, GSTM5, GSTO1, GSTO2, GSTP1, GSTT1, GSTT2, GSTT2B, GSTZ1, GUCY1A1, GUCY1A2, GUCY1B1, GUCY2C, GUCY2D, GUCY2F, GUK1, GUSB, GXYLT1, GXYLT2, GYG1, GYG2, GYS1, GYS2, H6PD, HAAO, HACD1, HACD2, HACD3, HACD4, HADH, HADHA, HADHB, HAGH, HAL, HAO1, HAO2, HCCS, HDC, HDDC3, HEPH, HEXA, HEXB, HEXD, HGD, HGSNAT, HIBADH, HIBCH, HK1, HK2, HK3, HKDC1, HLCS, HMBS, HMGCL, HMGCLL1, HMGCR, HMGCS1, HMGCS2, HMOX1, HMOX2, HNMT, HOGA1, HPD, HPGDS, HPRT1, HPSE, HPSE2, HS2ST1, HS3ST1, HS3ST2, HS3ST3A1, HS3ST3B1, HS3ST5, HS6ST1, HS6ST2, HS6ST3, HSD11B1, HSD11B2, HSD17B1, HSD17B10, HSD17B12, HSD17B2, HSD17B3, HSD17B4, HSD17B6, HSD17B7, HSD17B8, HSD3B1, HSD3B2, HSD3B7, HYAL1, HYAL2, HYAL3, HYAL4, HYI, HYKK, ICMT, IDH1, IDH2, IDH3A, IDH3B, IDH3G, IDI1, IDI2, IDNK, IDO1, IDO2, IDS, IDUA, IL4I1, IMPA1, IMPA2, IMPDH1, IMPDH2, INMT, INPP1, INPP4A, INPP4B, INPP5A, INPP5B, INPP5D, INPP5E, INPP5F, INPP5J, INPP5K, INPPL1, IPMK, IPPK, ISYNA1, ITPA, ITPK1, ITPKA, ITPKB, ITPKC, IVD, KDSR, KHK, KL, KMO, KMT2A, KMT2B, KMT2C, KMT2D, KMT2E, KMT5A, KMT5B, KMT5C, KYAT1, KYAT3, KYNU, L2HGDH, L3HYPDH, LALBA, LAP3, LARGE1, LARGE2, LBR, LCAT, LCLAT1, LCT, LDHA, LDHAL6A, LDHAL6B, LDHB, LDHC, LDHD, LFNG, LHPP, LIAS, LIPA, LIPC, LIPF, LIPG, LIPT1, LIPT2, LPCAT1, LPCAT2, LPCAT3, LPCAT4, LPGAT1, LPIN1, LPIN2, LPIN3, LPL, LRAT, LRTOMT, LSS, LTA4H, LTC4S, LYPLA1, LYPLA2, MAN1A1, MAN1A2, MAN1B1, MAN1C1, MAN2A1, MAN2A2, MAN2B1, MAN2B2, MAN2C1, MANBA, MAOA, MAOB, MARS1, MARS2, MAT1A, MAT2A, MAT2B, MBOAT1, MBOAT2, MBOAT7, MCAT, MCCC1, MCCC2, MCEE, MDH1, MDH2, ME1, ME2, ME3, MECR, MFNG, MGAM, MGAM2, MGAT1, MGAT2, MGAT3, MGAT4A, MGAT4B, MGAT4C, MGAT4D, MGAT5, MGAT5B, MGLL, MGST1, MGST2, MGST3, MIF, MINPP1, MIOX, MLYCD, MMAB, MMUT, MOCOS, MOCS1, MOCS2, MOGAT1, MOGAT2, MOGAT3, MOGS, MPC1, MPI, MPO, MPST, MRI1, MSMO1, MT-ATP6, MT-ATP8, MT-CO1, MT-CO2, MT-CO3, MT-CYB, MT-ND1, MT-ND2, MT-ND3, MT-ND4, MT-ND4L, MT-ND5, MT-ND6, MTAP, MTFMT, MTHFD1, MTHFD1L, MTHFD2, MTHFD2L, MTHFR, MTHFS, MTM1, MTMR1, MTMR14, MTMR2, MTMR3, MTMR4, MTMR6, MTMR7, MTMR8, MTR, MVD, MVK, NADK, NADK2, NADSYN1, NAGA, NAGK, NAGLU, NAGS, NAMPT, NANP, NANS, NAPRT, NAT1, NAT2, NAT8, NDST1, NDST2, NDST3, NDST4, NDUFA1, NDUFA10, NDUFA11, NDUFA12, NDUFA13, NDUFA2, NDUFA3, NDUFA5, NDUFA6, NDUFA7, NDUFA8, NDUFA9, NDUFAB1, NDUFB1, NDUFB10, NDUFB11, NDUFB2, NDUFB3, NDUFB4, NDUFB5, NDUFB6, NDUFB7, NDUFB8, NDUFB9, NDUFC1, NDUFC2, NDUFS1, NDUFS2, NDUFS3, NDUFS4, NDUFS5, NDUFS6, NDUFS7, NDUFS8, NDUFV1, NDUFV2, NDUFV3, NEU1, NEU2, NEU3, NEU4, NFS1, NIT2, NME1, NME2, NME3, NME4, NME6, NME7, NMNAT1, NMNAT2, NMNAT3, NMRK1, NMRK2, NNMT, NNT, NOS1, NOS2, NOS3, NPL, NPR1, NPR2, NQO1, NSD1, NSD2, NSD3, NSDHL, NT5C, NT5C1A, NT5C1B, NT5C2, NT5C3A, NT5C3B, NT5E, NT5M, NTPCR, NUDT12, NUDT16, NUDT2, NUDT5, NUDT9, NUS1, OAT, OCRL, ODC1, OGDH, OGDHL, OGT, OLAH, OPLAH, OTC, OXCT1, OXCT2, OXSM, P4HA1, P4HA2, P4HA3, PAFAH1B1, PAFAH1B2, PAFAH1B3, PAFAH2, PAH, PAICS, PANK1, PANK2, PANK3, PANK4, PAPSS1, PAPSS2, PC, PCBD1, PCBD2, PCCA, PCCB, PCK1, PCK2, PCYOX1, PCYT1A, PCYT1B, PCYT2, PDE10A, PDE11A, PDE1A, PDE1B, PDE1C, PDE2A, PDE3A, PDE3B, PDE4A, PDE4B, PDE4C, PDE4D, PDE5A, PDE6A, PDE6B, PDE6C, PDE6D, PDE6G, PDE6H, PDE7A, PDE7B, PDE8A, PDE8B, PDE9A, PDHA1, PDHA2, PDHB, PDSS1, PDSS2, PDXK, PDXP, PECR, PEMT, PFAS, PFKFB1, PFKFB2, PFKFB3, PFKFB4, PFKL, PFKM, PFKP, PGAM1, PGAM2, PGAM4, PGAP1, PGD, PGK1, PGK2, PGLS, PGM1, PGM2, PGM2L1, PGM3, PGP, PGS1, PHGDH, PHOSPHO1, PHOSPHO2, PHYKPL, PI4K2A, PI4K2B, PI4KA, PI4KB, PIGA, PIGB, PIGC, PIGF, PIGG, PIGH, PIGK, PIGL, PIGM, PIGN, PIGO, PIGP, PIGQ, PIGS, PIGT, PIGU, PIGV, PIGW, PIGX, PIGY, PIGZ, PIK3C2A, PIK3C2B, PIK3C2G, PIK3C3, PIK3CA, PIK3CB, PIK3CD, PIK3CG, PIKFYVE, PIP4K2A, PIP4K2B, PIP4K2C, PIP5K1A, PIP5K1B, PIP5K1C, PIP5KL1, PIPOX, PISD, PKLR, PKM, PLA2G10, PLA2G12A, PLA2G12B, PLA2G15, PLA2G1B, PLA2G2A, PLA2G2C, PLA2G2D, PLA2G2E, PLA2G2F, PLA2G3, PLA2G4A, PLA2G4B, PLA2G4C, PLA2G4D, PLA2G4E, PLA2G4F, PLA2G5, PLA2G6, PLA2G7, PLAAT3, PLB1, PLCB1, PLCB2, PLCB3, PLCB4, PLCD1, PLCD3, PLCD4, PLCE1, PLCG1, PLCG2, PLCH1, PLCH2, PLCZ1, PLD1, PLD2, PLD3, PLD4, PLOD1, PLOD2, PLOD3, PLPP1, PLPP2, PLPP3, PLPP4, PLPP5, PMM1, PMM2, PMVK, PNLIP, PNLIPRP1, PNLIPRP2, PNLIPRP3, PNMT, PNP, PNPLA2, PNPLA3, PNPLA4, PNPLA6, PNPLA7, PNPO, PNPT1, POFUT1, POFUT2, POGLUT1, POLA1, POLA2, POLD1, POLD2, POLD3, POLD4, POLE, POLE2, POLE3, POLE4, POLR1A, POLR1B, POLR1C, POLR1D, POLR1E, POLR1F, POLR1H, POLR2A, POLR2B, POLR2C, POLR2D, POLR2E, POLR2F, POLR2G, POLR2H, POLR2I, POLR2J, POLR2J2, POLR2J3, POLR2K, POLR2L, POLR3A, POLR3B, POLR3C, POLR3D, POLR3E, POLR3F, POLR3G, POLR3GL, POLR3H, POLR3K, POMGNT1, POMGNT2, POMK, POMT1, POMT2, PPA1, PPA2, PPAT, PPCDC, PPCS, PPOX, PPT1, PPT2, PRDM2, PRDM6, PRDM7, PRDM9, PRIM1, PRIM2, PRODH, PRODH2, PRPS1, PRPS1L1, PRPS2, PRUNE1, PRXL2B, PSAT1, PSPH, PSTK, PTDSS1, PTDSS2, PTEN, PTGDS, PTGES, PTGES2, PTGES3, PTGIS, PTGS1, PTGS2, PTS, PYCR1, PYCR2, PYCR3, PYGB, PYGL, PYGM, QDPR, QPRT, RBKS, RCC1L, RCE1, RDH10, RDH11, RDH12, RDH16, RDH5, RDH8, RENBP, RETSAT, RFK, RFNG, RGN, RIMKLA, RIMKLB, RPE, RPE65, RPEL1, RPIA, RPN1, RPN2, RRM1, RRM2, RRM2B, RXYLT1, SACM1L, SARDH, SAT1, SAT2, SC5D, SCD, SCD5, SCLY, SCP2, SDHA, SDHB, SDHC, SDHD, SDR16C5, SDS, SDSL, SELENOI, SEPHS1, SEPHS2, SEPSECS, SETD1A, SETD1B, SETD2, SETD3, SETD7, SETDB1, SETDB2, SETMAR, SGMS1, SGMS2, SGPL1, SGPP1, SGPP2, SGSH, SHMT1, SHMT2, SI, SLC25A11, SLC27A5, SLC2A2, SLC33A1, SLC37A4, SMOX, SMPD1, SMPD2, SMPD3, SMPD4, SMS, SOAT1, SOAT2, SORD, SPAM1, SPHK1, SPHK2, SPR, SPTLC1, SPTLC2, SPTLC3, SQLE, SQOR, SRD5A1, SRD5A2, SRD5A3, SRM, SRR, ST3GAL1, ST3GAL2, ST3GAL3, ST3GAL4, ST3GAL5, ST3GAL6, ST6GAL1, ST6GAL2, ST6GALNAC1, ST6GALNAC3, ST6GALNAC4, ST6GALNAC5, ST6GALNAC6, ST8SIA1, ST8SIA5, STS, STT3A, STT3B, SUCLA2, SUCLG1, SUCLG2, SULT1E1, SULT2A1, SULT2B1, SUOX, SUV39H1, SUV39H2, SYNJ1, SYNJ2, TALDO1, TAT, TBXAS1, TCIRG1, TDO2, TECR, TH, THEM4, THEM5, THTPA, TIGAR, TK1, TK2, TKFC, TKT, TKTL1, TKTL2, TM7SF2, TMEM86B, TMLHE, TPH1, TPH2, TPI1, TPK1, TPMT, TPO, TREH, TST, TUSC3, TXNDC12, TXNRD1, TXNRD2, TXNRD3, TYMP, TYMS, TYR, TYRP1, UAP1, UAP1L1, UCK1, UCK2, UCKL1, UGCG, UGDH, UGP2, UGT1A1, UGT1A10, UGT1A3, UGT1A4, UGT1A5, UGT1A6, UGT1A7, UGT1A8, UGT1A9, UGT2A1, UGT2A2, UGT2A3, UGT2B10, UGT2B11, UGT2B15, UGT2B17, UGT2B28, UGT2B4, UGT2B7, UGT8, UMPS, UPB1, UPP1, UPP2, UPRT, UQCR10, UQCR11, UQCRB, UQCRC1, UQCRC2, UQCRFS1, UQCRH, UQCRHL, UQCRQ, URAD, UROC1, UROD, UROS, UST, UXS1, VKORC1, VKORC1L1, VNN1, VNN2, XDH, XYLB, XYLT1, XYLT2, ZMPSTE24
